Paper: PMC8779844
Gene lists read by software from the paper's tables and supplementary files (Rummagene). Names were converted to human gene symbols, whatever the organism studied; row order is not kept.

Column: jir-15-345.nxml--Unnamed_0
Caption: and Table S1. The chromosomal locations of CNV alterations of PRRs are summarized in **Table 2**  The Chromosomal Locations of Copy Number Variation of 10 Pyroptosis-Related Regulators in Breast CancerCASP8CASP3GZMAGSDMEGSDMDCASP4CASP5CASP1GZMBGSDMB
Genes (10): CASP1, CASP3, CASP4, CASP5, CASP8, GSDMB, GSDMD, GSDME, GZMA, GZMB
